Paper: PMC6787166
Gene lists read by software from the paper's tables and supplementary files (Rummagene). Names were converted to human gene symbols, whatever the organism studied; row order is not kept.

Column: fnins-13-01026.nxml--Cytokine
Caption: levels were significantly increased in patients with MS when compared with the control subjects (**Table 1A**)  Summary of cytokine data in multiple sclerosisA. SUMMARY OF BLOOD CYTOKINE LEVELS BETWEEN CASES AND CONTROLSTNF-αIL-6IL-17IFN-γIL-10CXCL8IL-2IL-2RIL-4IL-1βIL-23CCL2CRPIL-12CCL5IL-5IL-22CCL11IL-13IL-12P70TGF-β1CCL4IL-33IL-21BAFFCCL20CXCL13IL-7IL-12P40IL-15IL-17FIL-18CXCL12IL-1αIL-9IL-16IL-27B. SUMMARY OF CSF CYTOKINE LEVELS BETWEEN CASES AND CONTROLSCCL19CCL22CXCL1sIL-6RCCL3CCL21C. SUMMARY OF BLOOD CYTOKINE LEVELS FOR TREATMENTSD. SUMMARY OF csf CYTOKINE LEVELS FOR TREATMENTS
Genes (29): IL5 IL15 CCL2 IL18 CXCL12 CCL11 CCL22 CCL19 IL2 IL17F IL10 CCL4 IL6 CCL20 IL27 CXCL8 CCL3 IL9 CCL5 IL13 CRP IL22 TNFSF13B CXCL1 IL17A CCL21 CXCL13 IL7 IL4
